Source: Rummagene, which extracts columns of genes from supplementary tables. Genes are given as human symbols even where the study used another organism, and not in the table's order.

Genes (27): RAB6B FASN TMEM183A FAM20C POU2AF2 ZFYVE28 DMRTA2 FILIP1 FAM193B CAMK1D ABL1 SIRPA PIGQ RB1 GFI1 PROZ ZNF101 MBP SAMD11 NFATC1 GSX1 PDGFA RALBP1 MBD5 MSX2 UPF1 MSLN
Column: Table_2.XLSX-Suppl_Table2-Unnamed_6
Caption: greater than 5% methylation differences with FDRs < 0.05 (n = 3 per condition). **Supplementary Table S2**  Click here for additional data file

Genes (20): DMRTA2 SAMD11 PROZ FASN FILIP1 PIGQ SLC38A10 TMEM183A FAM20C MBP GFI1 GSX1 POU2AF2 RAB6B RALBP1 ZNF101 ABL1 MSLN CAMK1D SIRPA
Column: fgene-11-00224.nxml--Gene
Caption: dried blood spots. When annotated, these differentially methylated CpG sites corresponded to 23 genes (**Table 1**)  Differentially methylated CpG sites associated with genes between whole cord blood compared to dried blood spots from the same subjectsTMEM183APROZABL1C11orf53CAMK1DCOX16;SYNJ2BP-COX16DMRTA2MSLNRALBP1ZNF101FAM20CFAM228B;FAM228AFASNFILIP1GFI1GSX1LINC00441MBPPIGQRAB6BSAMD11SIRPASLC38A10

Paper: PMC7106936
